Paper: PMC8739361
Source: Rummagene, which extracts columns of genes from supplementary tables. Genes are given as human symbols even where the study used another organism, and not in the table's order.

Column: mmc2.xlsx-Sheet1-Unnamed_2
Caption: Multimedia component 2
Genes (1593): NAXD, PLPPR4, CMTM6, SIPA1L3, MS4A6A, JUP, CST6, RGL1, MFAP4, CDK14, OLFML2B, CRISPLD2, DOK5, ME3, CHI3L1, CD4, ARPC4, PARP12, VCAN, MCF2L, FLT1, TRIM2, TYMP, NPEPL1, LDLRAD4, KCNJ8, RNPEPL1, ZNF671, LRPAP1, RARRES2, TFF3, TMEM176A, ACAN, RHOD, KIAA0930, ALDH2, ZDHHC7, CTSC, DYM, PSMB8, COL21A1, GAS1, RALGDS, CEP170B, PLXNB2, COL9A2, PRDX2, ENGASE, IFITM1, TRAF1, SLC27A3, MACF1, C2, ST8SIA4, CD82, APOL3, OAS1, SCNN1A, ECM1, SDC4, FKBP15, CST7, RIPOR2, APOD, CPA3, IRAG2, S100A10, TBXAS1, CST4, CLOCK, PON3, DRC11, SFN, RAP2B, CD69, NXN, SPINK1, CD59, STAT5A, LPAR1, MYLK, LMO2, MMD, G6PC2, HTRA1, SPARC, UNC5B, MX2, RAMP1, CD3D, MPZL2, GALNT3, HEXB, SFTPC, RASGRP1, P2RY13, PDE1A, SLC4A4, MUC1, CACFD1, MYO10, HOOK2, FBXL5, OLR1, MMP12, F8, ANXA5, NCF2, HS3ST1, SPSB3, CEMIP2, TSC22D3, RAPGEF5, CLEC7A, PGC, TCF4, TMEM127, TFDP3, POSTN, ABCG1, CCR5, KCNK1, EMID1, MCTP1, IL4R, TNFRSF1B, CALHM2, SELENOP, NBL1, RBPMS, SASH3, CDC50B, MBP, RGN, CP, CD53, DOCK2, NIBAN1, FUT6, CREB3L2, PTTG1IP, CHI3L2, SSR4, CHRDL1, ENC1, SH3PXD2A, PDE2A, CD8A, ZNF423, TES, MUC4, CISH, SEC31A, CD24, PTGS2, GLT8D2, LGMN, WSB1, GZMA, ACKR3, HLA-DQB2, TIE1, GZMB, FAM110B, RAB20, EPS8, ATP6V0E1, TPPP3, HLA-DMB, CD86, FMOD, ARMCX2, MMP19, BCAM, CTSD, CLDN7, CYP27A1, MSR1, CD14, PIP5K1C, ITGA2, SCUBE2, NUCB1, PIK3IP1, CIC, GSN, HCLS1, ACTA2, MANBA, RNF19B, ADI1, CD72, LYN, HLA-DPA1, KCNAB2, CLDN4, SLC1A3, ZRSR2, QSOX1, MICU1, HAUS2, IL2RG, KRT8, CD81, FCGR2A, FURIN, THEMIS2, ITGA8, C1S, CD180, ERBB2, PYCARD, LAMB3, TMEM51, DHRS3, FCGR2C, CLEC5A, CORIN, ZSCAN16, ATP1B1, RIN3, EFNA1, MSL3, PRR15L, CD52, GPC4, PTPRO, PIK3CD, EPAS1, ICAM1, CCL19, EPS8L2, SLPI, TAP1, FBXW4, RNASE2, CTSS, RUFY1, STAT4, MMP3, TMEM9B, KCNJ15, PRF1, WDTC1, SLC8B1, F3, LAMP2, TMEM47, CIDEB, IL18, TPM1, SQOR, CD63, PAPSS2, AOPEP, FRY, NKG7, SLCO2B1, RABEP2, CCL5, IGFBP7, SYNPO, ATP2B4, CTTN, KCNA3, RAB38, EML3, C1QA, NEK11, PARP6, ST3GAL1, IFIH1, PLTP, ZBED2, IFIT3, INHBB, SELL, OS9, FAP, C3, ERAP2, TSC22D1, DENND1C, SLC29A3, C1QTNF1, TGM2, GRN, DTX4, ART1, SLC37A1, WFDC1, RARRES1, SERPINB1, CROT, PDGFRA, LILRB3, CFLAR, COX7A1, VPS41, CPM, VDR, KDM2A, SELPLG, MAP4K1, FCER1G, IFNGR2, HNMT, LTF, LY86, SGK1, NAV2, SFXN3, CD93, PPFIBP2, LMNA, RENBP, IGFBP3, TNFRSF17, RGS5, ADORA3, MMP9, PXDN, IGFLR1, FXYD6, ATP7A, GUCY1A1, SLC2A9, SDC1, DNALI1, IFI16, GSTA1, WIPF1, CD3E, ENPP2, SKAP1, VNN2, MAST4, UBE2D4, IFITM3, PLCB2, CST1, PFKL, PDPN, ITM2A, IFI27, CD79B, MTUS1, BDH1, KIAA0040, ABCD1, STAP2, ZAP70, AHR, RGCC, FOLR1, PIM2, CTSH, ELMO1, WDR7, SDCBP, MYL6, DAPK2, MSRB1, TRIM8, ADAM8, TREM1, PSMB10, NYNRIN, GPX7, CX3CL1, SH3TC1, SLC12A9, ANGPTL2, PAK6, CLDN14, ORAI3, UBE2L6, ITGAL, AREG, ISLR, COL16A1, DENND1B, IL6R, AOAH, LYL1, PRSS22, JAK1, TRIM22, DYNLT1, CD247, ADAR, RPS6KA2, LGALS3BP, CFB, LAIR1, S100A8, FAM114A1, IGFBP6, IL2RB, SYNE1, PRELP, MYH14, AVPI1, SMARCA4, ASS1, R3HDM4, PEA15, IL2RA, HLA-DOB, PLXNC1, SECTM1, LPXN, CTSK, PTPRU, RBP1, MREG, SLC66A2, G0S2, VNN1, RASSF2, SEL1L3, LCP2, APOBEC3G, GPNMB, DNAJC15, PILRA, LGALS9, AFTPH, CCL2, CD47, ZNF160, TSPOAP1, NEDD9, IL15RA, HOPX, LIMA1, MGAT1, EDNRA, MYO1F, VAV1, IRF9, ATG4A, LIPA, TMEM176B, PTPRCAP, ABCC3, HECA, LXN, SLC39A8, IRF7, HSPA6, RPL27A, TMC5, S100A14, EFS, NDNF, IL1RN, ADGRL4, RAB25, IDO1, SERPINA3, ANXA11, CPVL, AQP1, MPC1, PLEKHO2, ATP6AP1, KLK11, RCBTB2, CCNJL, SELENOW, CTDSP1, SLC12A8, CR2, ENDOD1, ALPL, ACTN4, HEPH, FOXO3, CXCL2, CTSL, ST14, DIP2C, FILIP1L, POLR1B, ARHGEF7, SNX10, S1PR4, CCND2, ABCA3, TNC, CIITA, IFITM2, NUBP1, HGF, SLC6A14, SEC24C, NREP, TSPAN14, THNSL2, CHST15, DENND2D, PSTPIP2, CEPT1, FCN1, NUAK1, LAMP3, CCDC92, UTS2, TSPAN4, TRADD, BLNK, ARHGEF5, TTC39A, DPP4, DRAM1, IRAK3, GPR171, ANOS1, MEST, ADPGK, MR1, COL1A2, C3AR1, QPCT, PTPRC, FAAH, SULT1C2, CEBPB, SLC38A10, BATF, GMFG, FGF4, LILRB1, N4BP1, IQGAP2, SFRP4, NRIP1, AKR1C3, USP4, SLC16A4, FGFBP1, EFCAB14, GYPC, BHLHE41, GAS7, SLC44A4, NKX2-1, FBXO34, CYB561, SH3BGRL3, MLPH, LLGL2, MYO1D, SORBS2, CIB1, ELF1, LSP1, PBXIP1, SCEL, RORC, CUX1, ANXA4, CTSO, PTPN7, PKP3, THBS2, CYB5R1, STAT1, ADA2, HCK, MMP2, RARA, SCNN1B, ST3GAL5, ICAM3, THBD, MZB1, WLS, PLEKHO1, SERPINF1, ITGAX, KRT7, FSTL1, MOXD1, B2M, RPS27, PTGER2, CYBC1, RCAN2, HERC6, ARHGAP45, RAC2, MPPE1, DGKZ, TRAT1, RGS2, CD300A, TRIM21, SFTPD, LGALS8, TAGLN, CYP1B1, COL3A1, CCL4, CDKN1C, LTBR, SMCO4, EPS8L1, TLR2, ABLIM1, LILRB4, IL7R, PSME1, LBH, SORL1, MMP28, IGFBP5, CTSZ, PGAP3, ATP6V0B, P4HTM, CTSA, DCLK1, SIGLEC7, INSR, RNF128, GLB1L, CNKSR1, CILP, GRAMD2B, GNPTAB, CCR1, IFFO1, PRRG4, ITPKB, PHF11, SYT17, PALLD, ST6GAL1, IRF1, GPRC5A, MFNG, FCGR3B, HP, EGFL6, ZMIZ2, CCL18, C1QB, COL6A3, TFEC, ADIRF, FAM111A, IFIT5, PLXND1, SULT1A2, RPL37A, DHCR24, GPR137B, LAMC2, CLIC2, VAMP8, JUND, LRRC17, ERBB3, ZCCHC24, SUN2, ARHGAP25, AEBP1, CD37, ITGB7, AOC3, CXCR4, APOL6, PRMT2, PDZK1IP1, MARCO, RMDN3, ZBTB20, EFEMP1, EFNB2, MTSS1, RETREG2, LARGE1, LIMCH1, CRIP1, NMRK1, ACAA1, PPIC, CYTH4, BCL11B, NDRG1, ALOX5AP, OLFML1, WBP1L, IPCEF1, NPL, MT1E, TUBA4A, PELI2, RPL39, DDX60, ZKSCAN7, STS, ARPIN, BTK, XYLT1, PLAAT4, ADAMDEC1, PON2, LCN2, GGTLC1, CAPN2, ACVR2A, SLC31A2, TNFRSF1A, AQP3, TNFAIP3, NCF1, SERPINB9, S100A11, TPSAB1, NOD2, EPB41L3, SLCO3A1, SERPIND1, MST1R, TMPRSS4, GZMH, TLR1, PGGT1B, ADGRE2, IGSF6, GPSM3, MAFB, VPS37C, CASP4, KMT5B, RFTN1, COL4A1, CLEC4A, RNASE1, NCF4, BBOF1, IRF6, ECM2, MGRN1, LPCAT1, LPAR6, S100A6, CCL11, EFNB1, AQP9, TGFB3, STOM, CNDP2, CSTB, ADAP2, TENM4, SGSH, TMEM59, ROS1, IL15, TNIP2, LPP, RBPJ, ABCA7, SFTPB, NCOA4, PLSCR1, CX3CR1, KRT19, GNG11, BTG1, CADPS2, GM2A, CLDN5, SPI1, PECAM1, ABCA1, HMGN3, IGLL5, RGL2, SAMSN1, IFI44, F13A1, ENTPD1, SERINC5, GADD45G, CD55, TMC6, COL8A1, C1orf115, P2RY14, MS4A4A, ATP6V0A1, STAB1, ACKR1, AKAP13, TMPRSS2, TREM2, KHNYN, PDGFRB, UQCR11, ENO2, HLA-B, MZT2B, IL10RA, STEAP4, KRT23, DAPK1, LAMA4, CCL21, FMNL1, TMEM134, RABGAP1L, IGF1, STAP1, TFEB, DOP1A, TRIOBP, TBC1D9B, IFNAR2, PGBD5, NR1H3, TXNIP, MMRN2, FXYD3, S100A13, HABP2, IGFBP2, OSBPL3, CUL9, CSF2RA, PLEKHF1, MGP, RBM47, GPR183, NIPAL2, PDZD2, SIK1, SULT1A1, CLEC2B, MKNK1, BST2, GALNT12, CCRL2, SLC7A7, LCP1, CNN1, FXYD2, LRRFIP1, GPR65, TSPAN8, CCL13, ENG, GBP1, MAP3K5, SUSD6, COL6A2, LAPTM5, PELI1, SLC34A2, TPCN1, SESN1, SPG21, NUDCD3, IRF8, NAA60, RHOB, ITGA3, FBLN5, STXBP2, SH2D2A, TMEM255A, CAPN3, ITPR3, MYO5C, AMPD3, CXCR6, TNNC2, RAB27A, LILRB5, LRP1, CD1C, HBB, PID1, ZNF721, CD34, MCL1, ITK, IL32, TNK1, DDR2, ATP8B1, APOL2, HGSNAT, SNX19, CST3, RPL34, CYB5A, CDH11, FES, EHD4, DUSP1, SEMA5A, CEACAM1, CCN4, SHANK2, FRMD4A, COL4A2, ETS2, WDR13, ARL4C, COL5A3, VWA5A, RAI2, PLEKHS1, HLA-DMA, COL6A1, TDO2, ANXA3, HYI, FAM53B, GOLPH3L, CSF2RB, HNF1B, SHFL, TSPAN13, MALL, LRIG1, CHPF, ARPC1B, TBC1D2, GAA, MICALL2, INF2, MVP, HSPB8, BTG2, LGALS3, RHOG, PTPN18, MCTP2, ADAP1, CAPG, PLXDC2, FMO3, PTGS1, SVIL, ATP2A3, TCTA, SNN, GZMK, CADM1, ZHX2, BGN, TNIP1, FAM13A, PLA2G7, PRSS23, ACADS, CYBB, FBXW12, COL15A1, SSH3, BDH2, AGRN, KMO, TIMP1, PODXL, LYZ, VSIG4, NID2, MEGF6, RGS3, SULF1, HS3ST2, LAMA3, CPQ, GIMAP6, RAB1B, DAAM2, FTH1, CXCL9, LMCD1, MAN2B1, EVI2A, MEGF9, TRANK1, AFF1, DHX58, RASSF7, PHC2, EPCAM, RSAD1, PLXDC1, SIDT2, CEBPD, TNFAIP2, AIF1, FCMR, COL1A1, HLA-DPB1, FAM174B, ARHGEF17, PIP4K2A, SLA, PRCP, MAN2B2, RASGRP3, TRAF5, GNA15, WNT2, ADGRG1, EVL, VCAM1, IL17RB, MAPKAPK2, BSDC1, PCDH17, ALPK1, FCGRT, VAMP5, YIPF2, PRUNE2, SLC17A9, CCR4, LRRC32, RPS6KA1, SEMA4D, TCF21, TAX1BP1, GJA4, KATNIP, ARID5A, TPP1, TMBIM4, SLC15A3, ZNF350, NCOR2, CD44, MARCKS, ZNF750, HSPG2, CRTAC1, LTBP3, COLEC12, GPX1, ACSL5, RGS16, SCTR, PHLDA3, SATB1, GLRX, LRCH4, SLC46A3, ACSL1, OPHN1, MCCC1, TMEM63A, WFDC2, MFSD1, SEMA4A, ITPKC, TAF1D, MNDA, TYROBP, CNGB1, PTPRM, PTGIS, KRT18, GAL3ST4, LHFPL2, BPIFA1, CES2, VWF, PLVAP, CDC42SE1, ICAM2, WDR6, TRIB2, ITGB5, DPYSL3, FN1, MXRA5, NUPR1, ARMCX1, BHLHE40, ESRP1, LUM, TNFSF10, MPP1, PTGDS, HPGDS, S100A4, CD74, SRGN, EFEMP2, CTSB, JAM2, CTDSP2, LTB, TMEM87A, LAPTM4A, DYNLT3, LAX1, ALOX15B, MINK1, PLAT, CLIC3, CEBPA, PLEK, ZNF611, LILRA6, CD1D, KCNK15, FOLR2, PCDH12, BSPRY, CHIT1, DHRS9, INAVA, DOK2, SIGLEC9, MAN1C1, SYNGR2, SOX4, SV2B, LAT, NOD1, PAM, ALOX5, FBP1, NINJ2, FOXO1, CXCL14, STAT3, DMBT1, TCIM, MST1, BTN3A3, FCGBP, BLCAP, TGFBI, FLRT3, MAF, TIMP3, MICAL2, GAS6, PCP4, ARHGDIB, PTK6, CSK, SYNDIG1, MAPK13, LOXL1, CYTH1, ANK3, TRAF3IP3, HLA-DQB1, HSPB6, ANKRD10, BDKRB2, GSAP, LY96, C1orf54, RUNX3, TLR3, TRAFD1, MGAT5, APOBR, SNED1, COLGALT1, SOCS1, NCKAP1L, SPCS3, MSL1, ISCU, ADGRF5, STAT6, GUSB, SERPING1, ZMIZ1, CEACAM5, CELF2, B3GALT4, CD40LG, RAB17, CCR2, CEACAM6, NMI, PLAU, CD209, SH3BP4, APOL1, DPT, PRKD2, LEPROT, GOLGB1, SNAI2, SPON1, SCPEP1, IFT46, TSPAN32, FBN1, ITGAM, HLA-A, HPN, LAMA2, NAIP, KIT, SAT1, COL5A1, SCIN, JCHAIN, CREB3L1, TRIB1, GSDMD, CD200, TMEM204, PPP3CA, COL10A1, ACP2, TOX3, STK17A, PATJ, FICD, SMPDL3A, PIGR, CREG1, LSR, KCNE4, TIMP2, MAN1A1, OPN3, IVNS1ABP, SLC35E1, ACP5, INPP5D, GCHFR, PSD4, CD163, TNFAIP6, TNFRSF14, PODNL1, ARL6IP5, SLCO2A1, RPS28, TAGLN2, LDB2, CSF1R, CCNP, PIEZO2, PLN, TMEM62, RRBP1, CAPN1, TAPBP, ARAP1, PGF, PBLD, CCR7, RNASET2, S100B, HSD11B1, TGFBR2, TLR7, SCO2, ITGBL1, CASP10, TMSB10, CXCL12, SELENBP1, LEF1, GGT5, SIGLEC1, CD79A, FARP1, CD27, WAS, C1orf116, NAP1L4, TRIM44, PTPRK, F11R, TCIRG1, CD38, NFKBIA, SPINT1, N4BP2L1, BLVRA, MX1, PPP4R1, TRIM38, SPARCL1, TNFSF13, IGFBP4, RASSF4, LAMP1, COL14A1, KCNQ1, CD48, TAPBPL, CTSF, RYR1, LAMP5, OVOL2, TSPAN3, A2M, MRC2, ARHGAP17, CFI, GSTK1, TM6SF1, BIN2, JUN, LCK, IFI6, FGL2, MXRA8, TMSB4X, PLSCR4, TMEM140, ITGB2, AGR2, FTL, PTP4A3, LILRB2, EIF4G2, FLVCR2, TNFRSF21, ADRA2A, MRC1, CSGALNACT1, IKZF1, ALCAM, VOPP1, STOML1, FKBP11, CAVIN3, FPR1, DUOX1, C5AR1, THY1, ATP2C2, GATD3, STX12, TESK1, MMP7, ZFP36, CORO1A, LPL, ELMO3, INHBA, COL18A1, CARS2, LAD1, GRHL2, LAT2, FUCA1, PTAFR, CHKB, UBASH3A, ABCA8, MYO1B, GSDMB, MGLL, CCDC69, CLEC10A, PDLIM1, FAM89B, PSAP, NR3C2, UFC1, ICOS, FOS, SLC43A3, STARD8, PLPP3, IGSF3, ECHDC2, C4BPA, FGR, DBT, SPINT2, NECTIN2, UCP2, PSTPIP1, ARHGEF6, ITGA4, PI4KA, HLA-C, SLC7A8, PDXK, MYH11, APOBEC2, ARHGEF10L, SOD3, SPTSSA, TENT5A, CSRP1, DAPP1, BCL6, MXRA7, MCAM, SLAMF1, SPTBN5, SLAMF8, SP100, PARVA, TRAM1, PPL, SCARF1, ATP5F1E, ARAF, TRIL, ISG20, GLUL, PCSK5, RAB31, PCSK7, VWA1, GREM1, TNS3, PINK1, C1R, SETBP1, DCAF4, OAS2, TLR5, BCL2A1, HLA-E, EVI2B, ATXN1, IFNGR1, HIVEP2, IL16, S100A9, ATG2A, GBP2, PLAUR, CTSE, APOC1, CST2, HUWE1, RIN2, RASIP1, SDS, RGS1, RNF186, MYD88, TACSTD2, TMPRSS3, CXCL13, CD33, ZNF710, SIRPA, LST1, ETV7, CHPF2, PCOLCE, ANPEP, DGLUCY, CD2, PDGFC, CXCL10, CSF3R, PARP8, ZFP36L2, ELF3, HLA-G, AUTS2, KIFC3, PDZRN3, GSTO1, CSTA, EMILIN1, C7, PLA2G4C, SARAF, TNS1, MNMIP1, RASL12, MGST2, KCNMB1, EPX, ARHGAP1, DENND2B, HEXA, CD6, SLC22A3, LITAF, CYBA, SP140L, RNASE6, CFH, HLA-F, POPDC2, PLD3, TAOK1, CEMIP, SLC12A7, ARPC2, RUBCNL, PRSS8, BTN3A2, BACE2, CD248, DKK3, DNAJB9, DCN, PDLIM3, ZSWIM8, HLA-DRA, CYP4B1, FRMD4B, SPATS2L, PARM1, ATP6V0C, SYK, LTBP2, SH3YL1, ASPN, GMIP, SLC2A10, PTPRE, TUT7, TCF7, DYSF, WWC3, LMBRD1, PDGFD, NECAP2, CASP1, EXPH5, TENT5C, TPSB2, GIMAP4, LY75, CCNI, MAP3K11, KCTD12, PSMB9, ANO1, APOE, CLDN3, CYTIP, MEOX2, PPP1R13B, GPRC5C, ASAH1, OLFML3, BANK1, GPX3, TBC1D2B, BAZ2B, CLEC1A, NES, CDH1, PTPN6, SDC2, NPC2, FIG4, FCGR2B, THSD4, KCNS3, IGK, LMO3, RHOBTB2, CCNC, SHROOM2, BTN3A1, NAGK, SERPINA1, SP110, TULP4, PLCG2, TCN2, DDX17, IFI44L, RETREG3, COL8A2, TMT1A, FAS, DEPP1, CDH5, NOTCH3, FMO1, CD99, PTPN22, MYCBP2, IL1R1
